Paper: PMC13772456 (part 6 of 12)
Gene lists read by software from the paper's tables and supplementary files (Rummagene). Names were converted to human gene symbols, whatever the organism studied; row order is not kept.

Column: 12957_2026_4546_MOESM3_ESM.csv--Unnamed_49
Genes (183): AASS, ACKR3, ACTL6A, ADAMDEC1, ALG13, ANKRD13C, AP3M1, APAF1, APOBEC3C, ARHGAP29, ARPC5, ARRDC4, ASB8, ASGR1, ASMTL, ATF4, ATF7-NPFF, ATP7A, ATP8B2, B4GALNT1, BCLAF3, BORA, BRICD5, C2, C3, CASD1, CBR4, CCDC93, CCL11, CCND1, CCR5, CERCAM, CES4A, CFAP36, CIAO2A, CIPC, CNPY4, CNTLN, CROT, CYP26B1, DAAM2, DENND11, DENND2C, DGAT2, DNAH2, DNHD1, DYRK1A, ELMO1, ELOVL6, ELP2, ENY2, EYA4, FAM120AOS, FAM228B, GEMIN6, GIMAP4, GIPC1, GLCE, GNB4, GPR143, HECTD1, HENMT1, HIF1AN, HOXA6, HTRA4, HYPK, ID4, IGFL2, IL1R1, ITGAM, IZUMO4, JMJD6, KCNMA1, KDM2B, KIF20A, KLF17, L3MBTL4, LCP2, LPGAT1, LRRC20, MCL1, MLYCD, MRPL16, MRPS34, MXRA8, MYO1B, MYO1G, NCBP2, NCOA4, NRIP2, NUP42, OSBPL5, PACRGL, PASK, PATL1, PCLAF, PDLIM5, PGAP2, PGAP6, PKD2, PLAG1, PLCG2, PNPLA3, POPDC2, POU5F1B, PPIP5K1, PRDM5, PRMT9, PTPN12, PXK, RAB12, RASAL3, RBL2, RBM12, RHPN1, RIOK2, ROR2, RXRA, SAT1, SCML2, SCNN1A, SEC22B, SEL1L, SEPTIN2, SGPP1, SHCBP1, SIK3, SLC25A29, SLC2A3, SLC35A1, SLC39A1, SLPI, SMIM8, SMTNL1, SMYD4, SOS1, SOSTDC1, SREK1IP1, SRGAP2C, STAG1, STEAP1, STK10, STK11IP, STT3A, SVIP, TAF6L, TAX1BP3, TBKBP1, TBX21, TERF2IP, TGFBR1, TLE4, TMCO4, TMEM161A, TMEM176B, TMOD1, TNFRSF12A, TOMM34, TOR1A, TPPP3, TRIM27, TRMT61B, TRPV4, TSLIG3B, TSPAN3, TSPAN5, TXLNA, UBR3, VAT1L, VIRMA, VWA8, WDR31, ZDHHC20, ZFP91, ZFTRAF1, ZNF212, ZNF317, ZNF530, ZNF544, ZNF574, ZNF585A, ZNF8, ZYX

Column: 12957_2026_4546_MOESM3_ESM.csv--Unnamed_50
Genes (169): ADCK2, ADH5, AGAP6, ALG9, AMZ2, ANP32A, ARHGAP35, ARMC2, ATAD2B, ATIC, ATP11C, ATP13A3, ATP5ME, BCAP29, BSPRY, C19orf18, C1orf50, C7orf57, CACYBP, CCHCR1, CCSAP, CD79B, CDC42BPA, CDH2, CDIP1, CEP85, CGRRF1, CHSY3, CNR1, CNRIP1, COL13A1, COL21A1, CRTC1, CTSH, CYP1A1, CYSLTR1, CYTL1, DGAT1, DNAL1, DPF2, EIF4A1, FAM13A, FAM162B, FANCF, FERMT3, FICD, FIRRM, FOXRED2, GAREM2, GATM, GDPD1, GHR, GLUD1, GLUD2, GNG11, GPRIN3, GSTA4, GTPBP6, GZMK, HERPUD2, HGH1, HID1, HIF1A, HLA-DOA, HLA-DPB1, HMBOX1, HMMR, HNRNPA1, HOXA6, HSPB9, IL21R, INVS, ITGA2B, KIAA0513, KLF3, LEAP2, LMBRD1, LPP, LRRC37A2, LRRN4CL, LY86, MAOB, MAP2K1, MMP9, MOB4, MORN4, MRPL1, MRTFA, NCK1, NDUFAF4, NELL2, NFAT5, NLGN4X, NR4A2, OR51E1, P3H1, PABPC1L, PCOLCE, PDF, PGBD4, PHF23, PLCB1, PLCL2, PLPP3, PPEF1, PRKCE, PRMT2IP, PTPMT1, PURB, R3HDM4, RASA1, RASGEF1C, RBM45, RGMA, RINT1, RIPK3, RNF128, RNF170, RPS13, RTF1, RUNX3, RUSC1, SAMD3, SART3, SDC4, SEC22A, SEC31A, SECTM1, SERBP1, SIGLEC8, SIK2, SLC35C1, SLC36A4, SLPI, SMG1, SMURF1, SNAPC1, SOX2, SPATA6, ST13, STXBP2, SUSD1, SVBP, TBL3, TBX15, TCEA1, TFPI2, TIGD1, TIMELESS, TKFC, TLE1, TMC7, TMEM253, TTC27, UBE2G1, UGGT2, UTP25, VAMP1, VEPH1, VKORC1, VPS35, WFDC3, XYLT1, ZNF239, ZNF250, ZNF462, ZNF507, ZNF587B, ZSCAN22

Column: 12957_2026_4546_MOESM3_ESM.csv--Unnamed_51
Genes (167): ACE, ACP2, ACSM3, ADAM17, ADAM19, ADAMTSL3, ANGPTL6, ANK1, APOBEC3G, APOO, ARB2A, ARMCX4, ATG2A, BICDL1, BTK, C18orf32, CAPN3, CAPRIN2, CBX3, CCDC163, CCNG2, CCSER2, CD83, CDC25A, CENPT, CLCN7, CMTM1, COL4A2, CORO1C, COX7B, CXCL16, DDX49, DENND2C, DHRS13, DOCK2, DRD4, E2F7, ECRG4, EEA1, EEF2KMT, EFCAB7, EFNA3, EIF2A, EIF2D, EPHB3, EPM2A, FANCL, FARP2, FHAD1, FMNL3, FZD3, FZD4, GALNT6, GARIN1A, GGH, GIMAP7, GLS, GSDMA, HBP1, HEG1, HMGN5, HSF1, HSPA8, HYCC2, IL12RB1, INSIG1, KCNMB3, KCNN3, KCTD7, KIF23, KIF9, LILRA2, LSAMP, LST1, MARCKS, MATK, MBIP, MDM4, MFAP3L, MROH6, MYCBP, N4BP2, NAP1L1, NCAM1, NCR3LG1, NIPAL4, NIPSNAP1, OGA, OSBPL1A, PANX1, PBX2, PCID2, PCSK7, PDE4A, PDHX, PDK4, PGAP2, PHOSPHO2, PKNOX2, PLEKHO1, PLXNA3, PNPLA6, PNPT1, PPA2, PPARGC1A, PPFIBP1, PPP2R2B, PPP2R5E, PPP3CB, PRR36, PRRG4, RAD51C, RDH13, RIN3, RIT1, RPL37A, RPS28, RPS5, RPUSD1, RUMY1, RXRG, SANBR, SCG2, SDE2, SELENOI, SENP2, SFXN4, SLC16A3, SLC50A1, SLC51B, SMCO3, SOS2, SPI1, SRC, SRP68, STAC, STAU2, STOM, SUMF1, TBP, TCF7L1, TCIM, THUMPD3, THYN1, TIGD7, TIMM9, TMEM170A, TMEM243, TMEM86A, TRIM33, TSPAN4, TTC19, UBA5, UPF3B, USP38, WASL, WDR5, WDR88, WNT2B, YOD1, ZDBF2, ZNF182, ZNF354A, ZNF446, ZNF655, ZNG1B, ZYG11B

Column: 12957_2026_4546_MOESM3_ESM.csv--Unnamed_52
Genes (171): AAAS, ABHD14A-ACY1, ADNP2, AHDC1, AKT3, ANK2, ARHGEF39, ASB2, ASPH, ATP5MG, ATP6V1H, ATXN2, AUNIP, BICD2, BRCA2, BTBD19, C21orf91, C22orf39, CALM2, CANT1, CASK, CASQ1, CCDC18, CCDC85C, CD74, CD96, CEP164, CH25H, CHCHD3, CHRDL1, CHRM1, CLEC17A, CTSV, CUL4A, CYFIP1, CYS1, DHRS9, DNAAF3, DSP, EBF3, ELL3, EPB41L2, ESF1, FAR1, FBP1, FBXO41, FBXO5, FBXO7, FCF1, FGFBP2, FRG1, FRMD5, FUCA1, FXR1, GBE1, GIMAP5, GJA5, GLIS2, GOLIM4, GPIHBP1, GSDMA, GSK3B, GSTK1, HCK, HDAC5, HIPK1, HMGCS1, HMGXB4, HPF1, HSPBP1, IER3IP1, IGHMBP2, IL7R, IRAK4, IRF9, KAT6A, KAZALD1, KCNE4, KCNJ5, KDM3B, KLHL7, LILRB5, LIN52, LRP5, LRRC8C, LYPD8, MAP3K21, MEAK7, MEF2A, MIA2, MPC1, MYO1G, NIN, NPIPA3, NPNT, NT5C2, NT5M, NUBP2, OXTR, PACRGL, PAQR8, PATJ, PCOLCE2, PDCD4, PKP3, PNPO, PODXL, PPP1R7, PSME3IP1, PTBP2, PTPN3, PUM3, RASSF7, RB1CC1, RMND5A, RNASEL, RNF13, RNF141, RNF213, RORA, RPL24, RTF2, SAR1A, SEPTIN10, SEPTIN4, SHB, SHKBP1, SIRT7, SKIC2, SLC15A2, SLC20A2, SLC30A5, SLC39A4, SLCO2B1, SLF2, SMCR8, SMG7, SNRPD1, SNX2, STAT1, STX10, SWAP70, SWSAP1, TCN2, TFB2M, TLCD5, TMEM154, TMEM167B, TOP1, TPR, TRAPPC10, TRPM8, TSN, TTC28, TVP23A, UBE3C, UBP1, VPS41, WDFY2, WDR86, WWC2, ZBTB46, ZDHHC23, ZFTRAF1, ZMYND12, ZNF229, ZNF382, ZNF408, ZNF814, ZNF829, ZNHIT6

Column: 12957_2026_4546_MOESM3_ESM.csv--Unnamed_53
Genes (166): ABAT, ABL2, AFG3L2, BBS7, BCL7B, BMPR1B, BNIPL, C1orf54, C6orf136, CAPG, CCDC142, CCDC192, CCDC93, CDH26, CDKN3, CHML, CIPC, CMTM6, COA7, COBLL1, COL23A1, COPS5, CSGALNACT2, CYB5R5, CYSRT1, CYTIP, DGAT1, DGKE, DISP1, DMTN, DPY19L3, DTX1, EEF1A2, EFCAB10, EFNA3, EFNB2, EHBP1, EIF4A1, EPHA5, ERCC6L, FAF2, FAM117A, FAM20B, FAU, FBXO25, FERMT2, FIG4, FMO1, GALK2, GFM1, GNB4, GNPDA2, GOLGA4, HEXD, HFE, HMGCR, HSD17B12, ICE1, IGF2BP3, INAFM1, ISG20, KAT6B, KCTD10, KLC3, KLHL14, KLHL15, LCP1, LIMK1, LMBR1, LONRF1, LRRC17, M1AP, MALT1, MAP2K3, MAP4K4, MAPK8, MCF2L, MDN1, MFAP1, MIS18A, MRPL15, MSRB2, MTRR, MYLK4, NAAA, NAPEPLD, NBPF12, NCBP2AS2, NCLN, NCOA2, NR2C1, NRROS, NSD3, PARP10, PCNX1, PDE1B, PEX13, PKP3, PLAAT2, PLCE1, POU3F2, PPM1D, PRKCQ, PXDC1, RAB6B, RASSF8, RBM45, RCOR2, RDH8, REP15, RIOX2, RMI2, RPS18, RPSA, RSRP1, RTL6, RTL8C, SAAL1, SAMD3, SAMM50, SCRN3, SDHAF2, SELENOO, SERPINB9, SGO1, SH2D1B, SLC19A1, SLC35B4, SLC38A3, SLC39A9, SMARCD3, SNRNP40, SOX13, SRSF2, SSBP2, SSTR2, STEAP4, SUSD3, SUZ12, SWI5, TCAIM, TDRD6, TIMP3, TMED6, TMEM132A, TMEM138, TMEM163, TMEM88, TNFAIP6, TNFRSF1B, TRPM6, TSC1, TST, UBN2, UBTF, URB2, USP22, UTP3, WDR47, WNT10A, ZDHHC11B, ZNF480, ZNF626, ZNF721, ZNF749, ZSWIM9

Column: 12957_2026_4546_MOESM3_ESM.csv--Unnamed_54
Genes (163): ABI2, AGRN, AMOT, ANKRD34A, ARFGEF3, ASB16, ATXN10, ATXN7L1, B3GLCT, BACE1, BPNT1, C1orf116, C20orf202, C8orf76, CAMK4, CBLB, CBX5, CCDC124, CCDC6, CDH6, CFD, CHCHD5, CHURC1, CIDEC, CLEC4F, CPN1, CRY2, CTSV, DARS1, DAXX, DDN, DDX3X, DENND4A, DNAL1, DNASE2, DTX4, DYNC2I1, DYNLT2, DYSF, EIF4EBP1, ELP4, EME1, EOLA1, EPHA1, ESRRA, FAM171A1, FAXDC2, FEM1C, FHL2, FJX1, FNBP1L, FZD9, GALNT7, GGA3, GGT1, GPR183, HAUS6, HCAR2, HLA-DRB1, HPDL, HSF1, ICAM3, IL1R1, IL32, KLF2, KMT2D, KNTC1, LAMB1, LCP2, LGALS9, LIMA1, LMBRD2, LMTK2, LPP, LRG1, LSS, LTBP3, LY6G5B, LYSMD2, MAFG, MATCAP1, MCCC2, METAP1, MEX3C, MPP7, MPV17L, MTRES1, MVP, MXD4, NAT16, NCKAP5L, NCOA4, NEK1, NFU1, OIP5, OSBPL3, PALM3, PAWR, PCDH7, PFDN1, PHF8, PI15, PLEKHA4, PRDM10, PRKAB2, PSMC2, PSORS1C2, PTK2, PTPA, PTPN2, PTPRD, RASSF2, RBM15, REEP3, RND1, RNF146, RPIA, RPLP1, RPRD2, RPS11, RPS19BP1, RRM2B, RRS1, RSBN1, SBDS, SEC23A, SELENOO, SELPLG, SLC25A33, SLC2A5, SLC35A3, SLC35F1, SLC39A3, SLC9A8, SLFN13, SMPDL3B, SNAPC4, SNTB1, SPCS1, STARD8, THAP10, THUMPD1, TMEM268, TNFAIP3, TNNI3, TRAFD1, TRIM9, TRIP11, TSHZ1, UBALD2, UBXN7, UFSP2, UPF3B, USO1, WIPF2, ZBTB7B, ZFPL1, ZNF19, ZNF232, ZNF26, ZNF671, ZNF692, ZYX

Column: 12957_2026_4546_MOESM3_ESM.csv--Unnamed_55
Genes (160): ACRBP, AFG1L, ALS2, ANAPC7, ANKRD23, ANXA6, APAF1, ARHGAP27, ARHGDIA, ARID5B, ATOX1, ATP2C1, B3GALT9, B4GALT4, BBIP1, BET1, BTBD8, C19orf33, C22orf23, CACNA2D1, CCDC88C, CDH26, CEP70, CNIH3, CNOT6L, COL11A2, COL8A2, CPNE3, CPT1A, CRACR2B, CROT, CSNK2A3, CTPS1, DDX46, DDX47, DDX51, DLGAP4, EEF1D, EIF3G, ELAPOR1, ELOVL6, ELP2, ERLIN1, FBXO33, FEZ2, FLI1, FREM2, FXYD5, GALNT16, GCH1, GEMIN2, GIMAP5, GLUD1, GPR176, GYPE, HEATR5A, HEBP2, HELLS, HPD, IMMP2L, IQANK1, IQCB1, IRF6, KANSL1L, KANSL2, KIAA1328, KIF13B, KIF26B, KLHL35, KYAT1, LCORL, LILRB1, LYRM1, MACIR, MACROD1, MAP3K20, MBLAC2, MCL1, MFSD12, MGA, MICAL3, MOXD1, MS4A6A, MTERF1, MTHFR, MYCBPAP, NEK5, NOCT, NSD1, NTN1, OCIAD1, OGT, ORMDL1, ORMDL3, PFDN6, PIGP, PIN1, PITPNB, PLPP3, PPM1A, PPP2R5E, PSTPIP1, PTBP2, PTPMT1, PTPN1, RASAL2, RASL11B, RHOJ, RILPL2, RIMKLB, RNASE1, RPL11, S100A11, SBSN, SCLY, SELENOF, SH2D5, SKAP1, SLC37A3, SLC37A4, SLC43A2, SLC43A3, SLC5A3, SMAD1, SMIM10L2B, SNX14, SNX27, STK40, SYMPK, SYNJ1, SYNRG, TADA1, TEAD3, TMC7, TMEM126A, TMEM160, TMEM9, TMX2, TNFRSF19, TPP2, TRAPPC2B, TRIM2, TSTD1, TXNL4B, TYW1B, TYW3, UBA6, USP34, VPS53, WDR3, WEE1, XPC, ZCCHC14, ZCCHC17, ZNF18, ZNF3, ZNF415, ZNG1B, ZNHIT2, ZP1

Column: 12957_2026_4546_MOESM3_ESM.csv--Unnamed_56
Genes (156): ABRAXAS1, ACE, ACTL6A, ACVR2A, ADCY5, AGER, AK4, AKAP9, ALG5, ALG6, ALPK2, AMIGO2, ANAPC1, APOE, ARHGAP30, ARL4C, ARPC1A, ATP6AP2, BABAM1, BAHCC1, BCL6, BOK, BRIX1, CABLES1, CBX6, CCSAP, CDIPT, CDKN1B, CKB, CPXM1, CRBN, CUL9, CYSRT1, DDR2, DDX47, DENND2A, DEPDC4, DIPK1A, DLG4, DPY19L1, DRICH1, DSEL, ELOVL3, EXOC6, FAT1, FUT8, GIMAP8, GK5, GLIPR2, GLT1D1, GLUD2, GSN, HAVCR2, HMMR, IFRD1, IFT56, IMPA1, INTS12, ITPK1, KAT2A, KCNK7, KIF5B, KLHL20, KLK1, L2HGDH, LARS1, LAT, LIN52, LIN9, LLGL1, LPCAT2, MAGEL2, MAPKAP1, MBD1, MED17, MEF2A, MMD, MMRN1, MOB1A, MRO, MRPL21, MX2, MYL12B, NAT1, NCCRP1, NDUFB7, NOLC1, NR2C1, NUMB, NUP85, OGA, OR2I1, OSCAR, OSTM1, OTUD7B, P4HA3, PDK3, PDXP, PGM3, PIGV, PLIN2, PLXNA4, PPAN, PPIE, PPP2R5A, PRPF38A, PTGER4, RAB35, RHOBTB3, RPL8, RPS26, RRAS2, SCARF2, SCPEP1, SEPTIN2, SLC16A7, SLC25A28, SMC6, SMPDL3A, SNX1, SNX11, SPCS3, ST6GALNAC1, STK11IP, TAF13, TALDO1, TANGO6, TAS1R3, TAS2R4, TIGD2, TIGIT, TLCD2, TMIGD3, TMTC2, TRIM17, TSACC, TSPAN4, TTC4, TYRP1, UBA5, UBE2D2, UBXN6, UCHL3, USP35, UTP4, VPS11, WDFY4, YPEL1, ZBTB47, ZC3H4, ZDHHC13, ZFPM2, ZNF425, ZNF441, ZNF471, ZNF860

Column: 12957_2026_4546_MOESM3_ESM.csv--Unnamed_57
Genes (152): ABHD17C, ABLIM1, ADAMTS7, AFMID, ALKBH7, AMMECR1, APOBEC3A, BAG5, BORCS7, C1orf116, CALHM2, CATSPER2, CCDC120, CCDC90B, CD68, CDA, CDIN1, CDK5RAP2, CEACAM21, CERK, CIITA, CORT, COX18, CRACD, CYP2D6, CYTH3, DCUN1D2, DHX57, DIAPH3, DKK1, DLD, DNAJA2, DNMT1, DPY19L3, EBLN2, EFHD1, ENTPD1, ERCC3, ERLIN2, EXD2, EXOSC4, FAM13A, FAM13C, FAM180B, FAU, FBXL17, FBXL4, FCGR2A, FER, FMC1, FOXRED1, GBP3, GDF11, GNGT2, GRHL1, GRK5, GSTCD, HMGN1, HMGN3, HRH2, IFT27, IL12A, KCTD7, KDM1A, KLHDC8A, KMT2E, KPNA4, KRT17, KRT36, LAMC1, LHFPL2, LILRB5, LSG1, LYZ, MAFF, MAOB, MAP10, MAP3K21, MAPRE2, MEN1, METTL18, MFHAS1, MFSD1, MRPL22, MYG1, MYO15B, MYO7A, NFAT5, NICOL1, NINJ1, NLE1, NME3, NOL8, NPNT, NR3C2, NT5C2, OSR2, PCNX1, PEAR1, PHTF1, PLD4, POPDC2, PPID, PPP1R1C, PRSS53, PTPN14, PTPN2, QTRT2, RABGAP1L, RBM33, RBPJ, REEP6, RGS4, RILP, RIT1, RNF227, RPL21, RPL7, RPS23, RPS6KA3, SEMA4D, SFT2D1, SGPP1, SIPA1L2, SIRT3, SLC60A1, SPIN4, SRF, SSH2, SYDE2, TESPA1, TGFBR1, TIFAB, TMEM17, TMEM231, TMEM68, TNFSF8, TRIM63, UCN, WDR83OS, WNT11, WNT5B, WWTR1, XKR8, ZC3H18, ZKSCAN5, ZNF302, ZNF408, ZNF547, ZNF576, ZNF638, ZNF92

Column: 12957_2026_4546_MOESM3_ESM.csv--Unnamed_58
Genes (152): ABCG1, ABHD10, ABI2, ADAM17, ADSS2, AFG2A, AIF1, ANKRD17, ANKRD36B, APOBR, APOL2, ARL6IP4, ASNS, ASS1, ATP6V1C1, ATXN3, BTN2A1, C1orf54, C2CD2L, CALB2, CAPZB, CCDC154, CENPV, CIMAP1B, CLPX, CSTF2T, CTSW, DDIAS, DLG4, DMXL2, EEPD1, ERVMER34-1, FADS2, FAM151B, FBL, FUT2, FUT4, GMPS, HACD4, HDHD3, HIF1A, ICAM2, IDE, IGSF3, IL32, IL6R, ITGB5, ITSN2, KAT6B, KCNRG, KIAA0825, KIF3A, KMT5A, LHFPL6, LIG4, LIN7A, LPIN2, LRGUK, LRP11, LRRC17, LRRC56, LRRC8D, LSM5, LUZP1, MAGEA6, MARK2, MCRS1, MFAP3L, MICALL1, MNMIP1, MR1, MRPL18, MRPL55, NAA80, NATD1, NBPF12, NEURL1B, NIPAL2, ORMDL1, PALB2, PCF11, PHB1, PHF14, PIGBOS1, PIP4K2B, PITHD1, PLRG1, PPHLN1, PRPF4, PRSS16, PRSS23, PSKH1, PSMD14, PSORS1C2, RAB10, RAB25, RCC1L, RIPK3, RNASE3, RNASEH2A, RND3, RPL41, RPS11, RRM2, SBSN, SCG2, SCML2, SDCBP2, SH2D1A, SIPA1L3, SLC16A1, SLC16A14, SLC16A2, SLC39A7, SLC41A1, SLC48A1, SLC6A12, SLC7A11, SLITRK6, SMIM45, STIM1, STUB1, SYNDIG1, TAF9B, TATDN1, TGFBR3, TLK1, TM4SF1, TMEM260, TRAM2, TRIP11, TRNAU1AP, TRPM8, TSPO, TTC33, UVRAG, WAS, WDR13, WDR91, XPO1, ZBTB32, ZC3H12D, ZC3H3, ZDHHC17, ZNF132, ZNF484, ZNF514, ZNF654, ZNF669, ZNF778, ZNF800, ZNF827

Column: 12957_2026_4546_MOESM3_ESM.csv--Unnamed_59
Genes (155): ABI3BP, ABR, ADAM19, ADGRG5, AKAP6, ANK2, ANKRD27, ANKRD46, ARHGAP26, ASF1B, BATF2, BATF3, BTBD1, BTD, C12orf57, C19orf73, C6orf132, CCDC14, CCDC6, CCDC78, CCL5, CENPU, CEP135, CFD, CHCHD10, CHD2, CHD8, CHPT1, CLN8, CNIH4, COMMD10, CPNE2, CRY2, DNHD1, DPF3, DRAP1, DUSP16, DYNLT2, E2F6, EEF1D, EGLN1, EIF4G2, EIF4H, ELAC1, EMCN, ENY2, ERMAP, FAM135A, FAM174A, FEZ2, FLT3, FYB1, GARRE1, GM2A, GNPNAT1, GPC6, GSK3B, GTF2H2C, GTF3C6, GZMB, H3-3B, HNRNPDL, HPS3, HPS5, HSDL2, ICAM5, IFNAR2, KCNC4, KCNE3, KCNH8, KCNK7, KCTD1, KHDC4, KIFBP, KRT23, KYAT3, KYNU, LACTB2, LCMT2, LRP1, LRRFIP1, LTF, MAP3K7CL, MED14, MED29, MITF, MMEL1, NDUFB8, NECAP2, NFKBIL1, NSUN5, NUP42, PARVG, PCGF6, PGGHG, PIP5KL1, POLR1B, PPM1A, PRAM1, PSMA6, PSTPIP1, PTGR3, PTPRD, PXDC1, RAB20, RAB6B, RAP1GDS1, RCBTB1, RNASEL, RNPEPL1, ROBO4, RPL28, RPUSD4, RSL24D1, RTN4RL2, RUMY1, S100A12, SAP30BP, SEC22A, SELL, SERP2, SLC52A2, SOCS7, SOS2, ST6GALNAC2, SVIP, TBC1D22A, TGM2, THAP1, THAP11, THAP4, THSD4, TMA16, TMEM131, TMEM145, TMEM272, TMEM81, TRIM3, TRMT61A, TTLL7, TXNDC11, TXNDC12, UBL5, USP30, USP53, VASH1, VKORC1L1, ZBTB38, ZC3H7A, ZFP69B, ZNF277, ZNF324, ZNF441, ZNF687, ZUP1

Column: 12957_2026_4546_MOESM3_ESM.csv--Unnamed_60
Genes (137): ACRBP, ACVR2A, ALPK3, ANP32E, ANXA4, APBB1, APC, APLF, ARHGAP32, ASB16, ATP5F1A, BBS5, BRCA2, BTBD7, BTBD9, CAPRIN1, CARMIL1, CCR10, CD163L1, CENPO, CETN3, CFAP418, CFI, CLCN3, CMTR2, CNPY2, COL4A4, CRIPT, CSTA, CTDSP1, CYB5D2, DFFB, DGLUCY, DHRS9, DNAJC6, DNAJC9, DTD2, EEF2, EIF3F, ERLIN1, FAM149B1, FAM167A, FCSK, FGF22, FUT8, G3BP2, GABRP, GALNT10, GBA1, GRHL1, GTF3A, GZMA, HACD2, HEXIM1, HLA-DQB1, HMGN1, HNRNPH1, IL15RA, IL17RD, ING3, ITGB3BP, JMJD8, LAD1, LIPT1, LYPD6, MAP1A, MBOAT1, MGAT5B, MIF, MORN2, MPEG1, MSH2, MTRFR, MYOF, MYZAP, NIPA1, NLK, OPHN1, PI4K2B, PIAS3, PIF1, PIK3CG, PLCB3, PLPP5, PSMA6, PTAFR, PURB, RAB37, RAC3, RBL1, RBM12B, RGL1, RIOX2, RPL26L1, S100A8, SENP2, SETDB2, SIDT1, SLC16A4, SLC25A20, SLC25A34, SLC25A40, SLC26A2, SLC35F5, SLC5A4, SLC6A15, SMAD1, SOAT1, SREBF2, TAF12, TBXAS1, TCEA1, TDG, THBS3, TIGIT, TMEM181, TNNI2, TOGARAM1, TRIM5, TRMT11, TSPAN12, TUBGCP5, UBE2Q1, UBQLN1, UQCRB, USP15, USP38, VAMP8, WDR7, WDR77, XCR1, XRCC3, YIPF4, ZC3H6, ZCCHC24, ZNF418, ZNF511

Column: 12957_2026_4546_MOESM3_ESM.csv--Unnamed_61
Genes (140): ABCA9, ACADSB, AGK, ANKS3, ASB3, ATG14, BAD, BBS9, BBX, BCL9L, BTBD7, C18orf32, C5orf63, CACUL1, CBX5, CCDC120, CCL25, CD59, CDK19, CENPT, CFAP119, CLEC2D, CLEC4A, CLIC3, CLIC5, CLIC6, CLN3, CNN2, COQ7, CPSF7, CRYL1, CXCR3, DLL4, DMXL1, DSN1, EMP2, EPHA3, ERCC6L, EXD2, FAM185A, FBXO8, FCHSD2, FMOD, FOLR2, FRS3, FZR1, GLIPR2, GNS, GOLIM4, HDAC3, HNRNPH3, HVCN1, ICAM1, IGFBP5, IGSF9B, IQGAP1, KIRREL1, KLHDC10, LRR1, LSM4, LURAP1L, MAF1, MARF1, MAX, MEGF9, MELK, MGAT5, NAB1, NARS2, NDUFC1, NEDD4, NIN, NRG3, NYAP1, ODF2L, PARVA, PCED1B, PCF11, PCSK4, PHETA1, PHLPP2, PIGW, POLL, PRKCA, PTPRZ1, RACK1, RAD50, RBM41, RBPJ, RECQL5, RHBDD3, RHOH, RPL37, RPS24, RRH, SANBR, SDF2L1, SERPINB1, SERTAD2, SH3YL1, SLC22A15, SLC30A4, SLC39A8, SNRPD1, SPINT1, SSR3, STARD5, STAT5A, STAU2, STRIP1, STX6, TALDO1, TAS2R4, TBC1D31, TDO2, TET2, TFEB, TMED5, TMEM238, TMEM242, TMEM33, TNFSF12, TOB1, TOP1, TRAF2, TREML1, TRPM3, TYW1B, USP45, VRK1, WDR36, WRN, WWC2, ZCCHC8, ZFPM2, ZMYM6, ZNF691, ZNF707, ZNF837, ZP1

Column: 12957_2026_4546_MOESM3_ESM.csv--Unnamed_62
Genes (137): ABHD14A-ACY1, ACADS, ADAMTSL2, AKR1A1, ANKEF1, ANO6, AP4M1, APOM, ARHGAP33, ARHGAP6, ATG14, ATP5PB, ATP6V1C2, C4orf33, CALB2, CAMKK2, CCDC110, CCDC154, CD101, CD8B, CECR2, CEP70, CIPC, CKB, CNTF, COX8A, CSF2RB, CSNK1G1, CTSW, DCPS, DCUN1D4, DECR2, DGKI, DHFR2, DPM1, DSCC1, EIF4A3, EXOC6, FADS3, FAM229A, FANCA, FCGR3A, FECH, FMNL2, FOXP4, FRS2, FUT2, GBGT1, GFUS, GIMAP4, GNB4, GUCY1A2, HBP1, HOXB3, HYI, IPMK, ITSN1, JAM3, JKAMP, KIAA1217, KRTAP19-1, KXD1, LDAH, LNPEP, MACROH2A1, MBD3, MCM9, MCOLN3, MOAP1, MRC1, MRO, MSH6, MTRF1L, MYO7B, NAAA, NMNAT3, NRBF2, OIP5, OPA1, ORC5, PANK3, PARP3, PDLIM2, PKIA, PLCB1, PPHLN1, PSRC1, PUM3, RAB24, RASAL2, RFC3, RGS10, RGS4, RPL7A, RSRC2, RWDD3, SCT, SERGEF, SIRT3, SKIL, SMAD3, SNRNP27, SOD2, STAT3, STK32B, STX11, SUGT1, SYNGR1, TAOK1, TARS2, TBCK, TEKTIP1, TMEM168, TMEM178B, TMEM214, TMEM250, TMEM258, TMEM260, TMEM273, TMTC3, TNFSF13, TOX, TRIM24, UNC13D, USO1, UTP3, VIT, WDR41, WDSUB1, WNT5A, XRRA1, ZFHX3, ZNF124, ZNF154, ZNF396, ZNF428, ZNF570

Column: 12957_2026_4546_MOESM3_ESM.csv--Unnamed_63
Genes (144): ABHD16A, ABHD17C, AMD1, AMT, ANGPT1, BIVM, CCDC138, CCNB1IP1, CCNI2, CCP110, CCPG1, CEPT1, CHAF1A, CHD2, CHKB, CHRNA5, CMKLR1, COMMD6, COPZ1, CPOX, CTSB, CTSC, CXADR, CXCR4, CYBB, CYRIB, DCDC2, DCP2, DLK2, DNAL1, DOCK1, DOK7, EDEM1, EHF, EXOSC4, EYA4, FAM174B, FBXW8, FGD3, FKBP11, FRMD6, FRRS1, FTSJ3, GFOD2, GNPNAT1, GZMB, HELLS, HIBADH, HIGD1B, HIGD2A, HLA-DPB1, HPX, HYLS1, IFT81, INO80B, INPP4A, JKAMP, KLC2, KLHL7, LPP, LRRC56, LSM1, LUC7L2, MAP4K4, MAP4K5, MAPK13, MEX3C, MFAP2, MOB1B, MYH9, MYO1C, NDRG1, NDUFS7, NDUFV2, NFE2L2, NOSTRIN, NSMCE4A, OLFML3, OMP, PABPC4, PBX3, PCBD2, PDCD1, PEAK3, PHETA2, PHF12, PIP5KL1, PKD2L1, PMAIP1, POLA1, PPM1M, PPP3CA, PPP3CC, PREX2, PRKCE, PRPF18, PRSS35, PTEN, RB1CC1, REST, RHCE, RPL4, RRP15, RSAD2, RUFY3, SAPCD1, SDCCAG8, SELE, SEMA3C, SEMA3D, SEPSECS, SIGIRR, SLC16A2, SLC22A5, SORCS2, SPG7, STK17A, TASP1, TBXA2R, TIGD5, TMEM141, TMEM161B, TMEM237, TMEM51, TMEM60, TOMM40L, TRAPPC2, TREM2, TSPYL5, TVP23C, UBAC1, UBE2K, UBE2V2, UFSP2, VEZF1, VPS28, VRK2, WTAP, XYLB, ZBTB42, ZKSCAN1, ZNF587, ZNF606, ZNF92

Column: 12957_2026_4546_MOESM3_ESM.csv--Unnamed_64
Genes (133): AK9, AP3M1, AQP3, ARHGAP18, ATF5, ATP2B4, B4GALT4, BMP2K, CA12, CCDC184, CCDC93, CDADC1, CLEC4E, CLU, CNN3, COQ5, CREB5, CSF2RA, CTNNA1, CYBC1, DAPP1, DEPDC7, DOK2, ELOC, EMCN, EMP3, EXOC3L1, EXTL3, FAM13B, FAM43B, FAN1, FBL, FGF22, FOXP3, FSTL4, GK5, GLMN, GOLGA2, GXYLT1, H3-5, HIPK2, HNRNPF, HSP90AA1, IDE, IER3IP1, IQGAP2, KCMF1, KHK, KLF2, LARGE1, LIG3, LIN9, LIPT1, LSMEM1, MAP4K5, MOSPD2, MOSPD3, MRGPRX4, MRPL28, MRPL48, MTFR1, MTMR10, MYL6B, NAIF1, NAPEPLD, NCOA2, NECTIN2, NEK8, NIPSNAP2, NKG7, NOAZFP, NUCB2, ONECUT1, OPRD1, PATL2, PKNOX2, PPP2R5A, PPP2R5E, PRDM1, PSMC5, PTGDR, PTGES3, PYROXD1, RABGGTB, RAD54L, RARG, RDH16, RHBDF1, RNF19A, RNPC3, RPIA, RPL13, RPL22L1, RPS15, S100A12, SDHAF3, SETD3, SETD5, SHPK, SIX2, SLC25A12, SLC27A5, SNX15, SPACA3, SPATA2, SPEF2, SSR4, TECPR1, THEMIS2, TLK2, TLR1, TM4SF18, TMED7, TNIP1, TOGARAM1, TOP1MT, TRIM2, TRIM3, TYRP1, UBA6, VPS52, WDR59, XAF1, ZC3H15, ZDHHC12, ZFP36, ZFYVE16, ZNF284, ZNF496, ZNF629, ZNF675, ZNF793, ZNF800

Column: 12957_2026_4546_MOESM3_ESM.csv--Unnamed_65
Genes (142): AARSD1, AASS, ACY3, ARID3A, ARPC1B, ASB3, ATP10A, ATP6V1E1, BCAR3, BDNF, BTF3, BZW1, C11orf65, C17orf67, CCDC186, CCDC74B, CCL18, CDKN2C, CDV3, CEP128, CIAO1, CLEC1A, CNTLN, CSTA, CYB5R4, DDA1, DIAPH3, DIP2A, DMRT3, DNAJC18, DNAJC5B, DYNC2I2, EMP2, ETNK2, FAM114A1, FANCB, FGF1, FHL1, FOXC2, GLRB, GOLPH3, GPR160, GPR174, HNRNPLL, HSP90AA1, IDE, IFIT5, IL10, IMPDH2, ITGB5, ITGB7, KCNJ11, KIAA1328, KIF3B, KIFBP, KRABD5, LAMP5, LIN52, LRRC25, LRRC37B, LTB, MAL2, MBD5, MEI1, METRN, MFSD1, MINPP1, MIXL1, MLNR, MMP1, MPPE1, MRPS11, MTFR2, MTMR7, MYRIP, NAALAD2, NGF, NMU, NPAS1, NT5DC1, ODF2, PARP12, PDZK1IP1, PEX12, PFKM, POLH, POLR1D, PPM1K, PPME1, PRODH, PTCD2, PTCRA, R3HCC1, RAB37, RABGAP1L, RAC3, RBM38, RCL1, RFLNB, RMP64, RPL10, RWDD2A, SBDS, SELENOS, SENP5, SERTAD2, SEZ6L2, SH3BP1, SLC2A9, SLC49A3, SNAP29, SNX18, SPATC1, SPCS3, SRP72, ST3GAL1, STK10, STK32C, SUCO, TIGD2, TJP1, TRANK1, TRIM56, TSPAN12, UBQLN2, UCK2, UQCC3, USB1, VCAM1, VRK1, WASL, WDR35, YTHDF3, ZBTB1, ZC3H8, ZMAT1, ZNF251, ZNF254, ZNF277, ZNF573, ZNF84, ZNRD2

Column: 12957_2026_4546_MOESM3_ESM.csv--Unnamed_66
Genes (133): ABHD10, ABHD15, ADAMTS4, ADO, AIFM1, AIG1, ALX1, ANGPTL2, ANO6, ANXA7, ARHGEF37, ATP6V1C2, BET1, BHLHA15, C2orf92, CAMP, CAPZA1, CAPZB, CCL19, CD33, CD86, CENPN, CFAP44, CHRM1, CLEC17A, CLIC4, COL16A1, CS, CTSZ, DAAM1, DDHD1, DDIAS, DKK1, DST, EAF2, ECEL1, FAM149B1, FAM229A, FBN2, FSD1L, FZD7, GEN1, GLCCI1, GRB2, GUF1, GYG1, HUS1B, HYPK, IREB2, ITGA2, KEL, KLHL24, LHX4, LRRC63, LRRCC1, MAPDA, MATCAP1, MEMO1, MERTK, MOAP1, MR1, MYL12B, MYRF, NAV1, NECTIN1, NF2, NTNG2, PADI2, PARVA, PCBD1, PCNX1, PDE2A, PET100, PIGB, PIH1D2, POC5, POLR2D, PPID, PTGER2, PTK2, PTX3, RAB36, RAP2B, RAP2C, RASL11A, RBM12, REEP4, RFESD, RFTN1, RHOV, RINT1, RNASEH2C, RNF125, RNF150, RPF2, RPL32, RPL36A, SEL1L, SHARPIN, SKAP1, SLC25A40, SLC35A1, SLC35E4, SMG5, SPAG7, SPINT2, TCP11L1, TDO2, TFPI2, THAP2, THAP9, THEM6, THUMPD2, TLR3, TMPO, TNPO3, TOB2, TOR1AIP1, TUBD1, UBE2W, UBE4B, UCK1, UQCRHL, UTS2B, VEGFB, VILL, VPS50, ZBTB1, ZNF239, ZNF595, ZNF607, ZNF821, ZNHIT1

Column: 12957_2026_4546_MOESM3_ESM.csv--Unnamed_67
Genes (131): ABHD17A, ACSM3, AFG2A, AKAP19, ALYREF, AMIGO2, ANOS1, APPL2, ARHGAP17, ARL13B, ARL16, ARMH4, ATF7IP, ATG9B, ATP6V1A, B3GLCT, B9D1, BTBD8, C8orf48, CCDC50, CCSER2, CFP, CHRNA6, CKS1B, CNIH4, CSF1, CX3CR1, CXCL13, CYP11A1, DCHS1, DEGS1, DENND2D, DNAJB1, DNAJC14, DNAJC27, DPY19L1, DUSP11, EIF4A1, FAM219B, FIP1L1, FLG, FLNA, FRMD6, GALNT15, GPC4, GPR107, GPR65, GUCY1A2, HM13, HNRNPH3, HPS3, HSPA2, ICOS, IGLON5, INPP4A, KIFBP, KMT5C, LHX4, LRMDA, LRRIQ3, MED6, MRPL49, MRPS14, MSL2, MYC, MYO18A, NAGA, NDUFA1, NDUFAF4, NINJ2, NR3C2, OFD1, OTUB1, P4HTM, PABPC1L, PDLIM1, PEX2, PIEZO2, PKP2, POPDC1, PPP1R13L, PRDM5, PROSER2, PSMD9, PTP4A3, PTPRC, PTTG1IP, RAB3GAP1, RELL2, SCIMP, SEL1L, SGF29, SGK2, SLAMF7, SLC24A5, SLC35E1, SMAP2, SMARCAD1, SMCO4, SNAPC1, SNX24, SNX3, SPATA7, SPIN1, SPINT1, SRPK2, STXBP4, SYAP1, TERF1, TFDP1, TGFBR1, TMUB1, TOR2A, TRAPPC13, TRAPPC2, TRIM14, UBE2E3, UBE3C, USP33, USP48, UTP15, UTP25, WDR55, WDR74, XKR8, ZBED4, ZMYND10, ZNF195, ZNF565, ZNF853, ZWILCH

Column: 12957_2026_4546_MOESM3_ESM.csv--Unnamed_68
Genes (128): ADD2, AGL, AKR1C1, ARRB2, C1QTNF12, C1orf52, CAPN2, CARNMT1, CCR7, CD70, CDC42SE2, CDK6, CERT1, CIDEC, CNPY3, COX5A, CPN1, CPNE3, CXADR, DBH, DEF8, DHRSX, DUT, EBI3, EIF2S3, EIF3F, EIF5B, EMC7, EML4, EN1, ENTPD1, ERCC6, ETFRF1, ETHE1, ETV2, FAM149B1, FGD3, FZD7, GADD45A, HACD2, HELZ2, HIKESHI, HSPA12B, IL23A, INPP5E, IRAK3, ITCH, KAT7, KLHL6, KMT2E, KRT81, LAG3, LARP1B, LXN, MARCKS, MBOAT1, MITD1, MLPH, MRPL54, MTMR3, NCR3LG1, NOSTRIN, NRBF2, NUFIP1, PHF3, PLAC1, PLCXD2, POLE2, POLR2G, PPP1R3B, PPP2CA, PRKAB1, PRKAR1A, PRR29, PTCD1, RABGGTB, RAD51AP1, RBPMS2, RC3H1, REEP5, RIMKLB, RNF19A, RPL23, RPL29, RPL6, RTTN, SAR1A, SERGEF, SETD3, SIAE, SNAPC1, SORL1, SPDL1, SPTSSA, STC1, SYNGAP1, TACC2, TEC, TEK, TEX53, TIMM17A, TIMM9, TM4SF1, TMA16, TMEM140, TMEM168, TMSB15A, TRIP11, TRMT61B, UAP1L1, UBA5, UCP3, USP18, VAV1, VPS13B, VPS51, WNT5A, WWP2, YWHAZ, ZBTB40, ZFP91, ZFYVE21, ZFYVE27, ZNF266, ZNF561, ZNF74, ZNF827, ZNG1B

Column: 12957_2026_4546_MOESM3_ESM.csv--Unnamed_69
Genes (121): API5, APOC1, ARHGEF19, ASPNAT, ATP5MC2, BACH2, BBOF1, C5AR1, CA12, CDC123, CEP128, COL5A2, CTTNBP2NL, DACT1, DCPH1, DHX32, DIP2A, DIPK2A, DRC12, DRC2, DSC2, EDF1, EIF2S2, EXO5, FBXO16, FMNL1, FOLH1, GDPD5, GOLGB1, GRINA, HACD4, HIBCH, HNRNPA0, HOXA10, HSD17B11, IFT88, ITGAD, KCND1, KPNA2, LAMC2, LSM5, MAF1, MAPK8, MBD1, MBD5, MED27, MIF4GD, MNT, MPC1, MRPL50, MVB12A, NECAP2, NELFB, NLRP2, NPEPPS, NR4A2, NUDT4, ORAI1, PCBP3, PHOSPHO2, PI4K2B, PIERCE2, PISD, PLA2G12A, PLA2G4A, POGLUT1, POU2AF1, PPM1A, PRKDC, PRORP, PTEN, PTRH2, QTMAN, RBM11, RDH14, RGCC, RGS12, RPL17, RRM1, RTP4, SGPP2, SH3TC2, SHC3, SLA, SLC12A9, SLC35B4, SLF1, SLFN12, SP140L, SSR3, STIP1, STX6, SUSD6, SYNGR2, SZRD1, TASL, TBC1D3L, TBX3, TFB2M, TIMM9, TM4SF18, TMEM183A, TMEM243, TMEM63B, TMSB4X, TNF, TNNT1, TOMM22, TTC27, UGDH, WASHC5, ZC3HC1, ZKSCAN1, ZNF219, ZNF268, ZNF30, ZNF319, ZNF366, ZNF470, ZNF652, ZNF76

Column: 12957_2026_4546_MOESM3_ESM.csv--Unnamed_70
Genes (119): ACRV1, ADA2, ADCK5, ADD2, AFTPH, ALPK1, AMT, ANKLE1, ARHGAP30, ARL5B, ARPC5, ASCC1, ATP9B, B3GNT2, B4GALT6, BARD1, BIRC3, BMF, BRI3BP, C5orf15, CALM2, CANX, CAPRIN2, CCDC121, CCDC142, CD163L1, CD99, CENPU, CHADL, CHMP5, COX4I2, CYP26B1, DAAM1, DCAF16, DDHD1, DHFR2, DOLPP1, DOP1A, DYNC2I1, EIF5A2, ERAP2, ERO1A, FAM220A, FMNL2, FUT8, GPHRA, GPR174, HLA-DMA, HNRNPF, HNRNPH3, HOMER1, HROB, IL16, LAMTOR3, LHFPL1, LSG1, LYRM4, LYST, MAPRE2, MIA2, MMP25, MPST, MUTYH, MYMX, NCAM1, NDN, NMNAT2, NMU, P2RY2, PDCD11, PDHX, PFDN4, PIK3R5, PJVK, PKIG, PLOD3, PLPP2, PLSCR1, PMP22, POLR2K, PPP2R5B, PRIM2, PRORP, RBKS, RBP1, RCAN2, RMDN1, RNF217, SDHAF3, SIMC1, SKAP2, SLC25A27, SLC37A2, SMIM1, SOAT1, SPATS2L, SPDYE3, STXBP3, SUMO2, TAB3, TET2, TFEC, THAP2, TK2, TMEM68, TRPM4, TSHZ2, TTC22, TTLL12, TXNIP, UBIAD1, URB2, VWF, WDR24, WDR83, XPO1, ZNF215, ZNF628, ZSCAN2

Column: 12957_2026_4546_MOESM3_ESM.csv--Unnamed_71
Genes (125): ABCB7, ACKR2, ADAM33, ADPRH, AQP3, ARHGEF37, ASH2L, ATF7IP, ATP6V1C1, AURKAIP1, C20orf144, C2CD5, CASK, CCDC117, CCDC34, CDC42BPA, CETP, CHPF2, CHST11, CLIC5, COG7, COL14A1, CSF1R, CSNK1E, CTDP1, CTDSPL, CTSO, CYP2D6, EED, EEF1G, EXD2, EXOSC9, FAM161B, FASTKD3, FCER1G, FGF2, GGA2, GPX3, GSPT2, H2AZ1, HNRNPA3, HOXA10, IFT80, IFT81, IL3RA, INHA, ITGB2, KBTBD2, KCNQ5, KDM3A, KIFC2, KYNU, LPIN2, MCU, MEF2A, MIA2, MINPP1, MISO1, MRI1, MSN, NCOA4, NDUFAF6, NDUFV1, NLGN2, NRBF2, NTHL1, NUDT12, PALB2, PCLO, PLA2G7, PPP1R13B, PRICKLE3, PRRT1, PTPRB, PUF60, QRSL1, R3HDM2, RAC2, RCN2, RNF141, RNF145, RNF208, RNF43, RPRD2, RRH, RSPH4A, S100P, SCAMP2, SIRPB2, SIRT7, SLC25A3, SLC40A1, SMARCA1, SMC5, SPATA7, SRI, SRSF4, STAMBPL1, STK39, TBCK, TESPA1, TIE1, TMEM14B, TMEM205, TOPBP1, TPM1, TPX2, TTF1, VAMP3, VKORC1L1, VPS28, WDR4, WDR45B, WWP1, YIPF3, YY1, ZBTB41, ZC3H7B, ZDHHC7, ZFP69B, ZNF100, ZNF394, ZNF598, ZNF713, ZNF786

Column: 12957_2026_4546_MOESM3_ESM.csv--Unnamed_72
Genes (124): ACAA2, ACCS, ADAMTSL4, ADK, ADO, ALDH5A1, ALG13, AMPD3, ANKRA2, ANKRD46, ANTXR1, APOBEC3C, ARF6, ASB16, ATG9B, ATP13A1, ATP2A1, ATP2B4, AZI2, BEX1, C15orf61, C1QC, C7orf57, CARMIL2, CBR4, CCDC43, CD101, CDK2, CHFR, CORO1B, CPVL, DELE1, DEPDC1B, DIPK1A, DNAJC10, DPY19L3, EAPP, ECHDC2, EDEM1, ELAC1, ELOVL7, EML4, EZR, FAM229B, FAM53B, FEN1, FUNDC1, GARIN5A, GCHFR, GLUD1, GNG10, GSK3B, HERC1, HEXD, HNRNPUL2, HOPX, IFT54, IL2RA, ING3, JAKMIP1, KAT2B, KLHDC4, KMT2C, LRIG2, LRRC32, LZTS1, MAP3K1, MEPCE, MKS1, MMP12, MRPS18A, MSS51, MTMR9, NDC1, NDFIP2, NTRK1, PEX11G, PHF10, PIK3AP1, PON2, PTEN, PTGR3, RAD54B, RAMP3, REP15, RIPK4, RMND5A, RPLP2, RPS4X, RUFY3, S1PR4, SAAL1, SDF4, SEMA6C, SEPTIN11, SGTA, SH2D1A, SHFL, SLAMF6, SLC35F5, SLC37A3, SNX27, SPRR2D, SPTSSA, SQLE, SRRM1, TBCEL, TDG, THEM5, THOC5, TIFA, TMEM184B, TMEM260, TOX2, TRIM56, TRPC6, VGF, VMP1, YOD1, YY1, ZNF281, ZNF454, ZNF593, ZNF845

Column: 12957_2026_4546_MOESM3_ESM.csv--Unnamed_73
Genes (100): ABI2, ADAMTS15, ALCAM, ANKRD44, ARMH3, ARSJ, ATP5F1A, BBOF1, BHLHE22, C1QTNF3, C1orf162, CARD8, CCDC39, CHMP6, CITED1, CMSS1, CTSS, CYP2J2, DGLUCY, DNAJC14, DYNC2LI1, EAPP, EFCAB10, ELP4, ENDOU, FAM185A, FBXO36, FERMT2, GLIS3, GNPNAT1, GOLGA7, GSTM3, HNRNPF, HNRNPM, HOXB13, ICOS, IFNGR1, IFT56, IL10RB, JUP, KANSL3, KIFAP3, KRABD3, MAL2, MELK, MGAT2, MRPL1, MTM1, NECTIN3, NLN, NOAZFP, NUCB2, NUDT15, OGA, PATZ1, PCM1, PPM1M, PRKCSH, PTGER3, PYGM, QTMAN, RPL13, RPL3, RPL35, S100A7, SAYSD1, SH3KBP1, SLAMF1, SLC15A3, SLC15A4, SLC2A8, SLC45A2, SLC45A4, SPIN3, SPOCK2, SREK1IP1, TAB1, TACC2, TAF1B, TIGD6, TMEM164, TMEM192, TMEM37, TNRC6C, TP63, TRIM59, TRIQK, TRPT1, TSPAN18, TUFM, TYROBP, UCHL5, WDR7, ZBP1, ZCCHC8, ZFP64, ZFP82, ZNF436, ZNF518A, ZNF615
